Paper: PMC12799520
Gene lists read by software from the paper's tables and supplementary files (Rummagene). Names were converted to human gene symbols, whatever the organism studied; row order is not kept.

Column: main.nxml-Table_1-Unnamed_0; main.nxml-Table_2-Unnamed_0; main.nxml-Table_4-Unnamed_0; main.nxml-Table_5-Unnamed_0; main.nxml-Table_6-Unnamed_0; and 2 more
Genes (10): CYP1A1 CYP1A2 CYP1B1 CYP2B6 CYP2C19 CYP2C8 CYP2E1 CYP2J2 CYP3A4 CYP4F12

Column: main.nxml-Table_3-P450
Genes (7): CYP1A1 CYP1A2 CYP1B1 CYP2C19 CYP2C8 CYP2E1 CYP3A4
